Gene lists read by software from the paper's tables and supplementary files (Rummagene). Names were converted to human gene symbols, whatever the organism studied; row order is not kept.

Genes (6): C2, C3, C4A, C5, C6, C7
Column: elife07103s001.xlsx-Chimps-Line
Caption: healthy individuals (4 female, 3 male, further details on these individuals are given in **Supplementary file 1**)  Description of samples. a: Descriptive data for all chimpanzee cell lines used in this work. b: Descriptive data for all human iPSC lines used.DOI: http://dx.doi.org/10.7554/eLife.07103.038

Paper: PMC4502404
